Paper: PMC11157000
Gene lists read by software from the paper's tables and supplementary files (Rummagene). Names were converted to human gene symbols, whatever the organism studied; row order is not kept.

Column: fimmu-15-1374350.nxml-Table_4-Gene_id; fimmu-15-1374350.nxml-Table_4-Gene_name
Genes (17): ABCC1, ADCY10, ADCY8, AFMID, CD8A, CDC123, COL11A2, EXOC2, FER1L5, GAS2, ITGA4, NEDD4L, NRXN1, RASGEF1B, ROBO2, SH3GL3, UBE2QL1
